Paper: PMC13538444
Source: Rummagene, which extracts columns of genes from supplementary tables. Genes are given as human symbols even where the study used another organism, and not in the table's order.

Column: Table_1.DOCX-1-Station
Genes (16): RPS18 RPS20 RPS15 RPS19 RPS28 RPS24 RPS5 RPS21 RPS13 PSMD1 RPS27 RPS17 RPS16 RPS23 RPS26 RPS25
